Paper: PMC8484285
Source: Rummagene, which extracts columns of genes from supplementary tables. Genes are given as human symbols even where the study used another organism, and not in the table's order.

Column: 41598_2021_Article_98729.nxml--Cluster_2
Caption: pathway (Fig. 3), we examined the 18 individual genes presents within this cluster (Table **4**)  Genes present within clusters 2 and 5 of the type 1 interferon/ black carbon 0–6 day lag heatmapALAS2BPIHLA-AHLA-DRB1 and HLA-DRB4IFI44IFI44LIL1R2MAP2K3OAS2 and OAS3RETNRPS4Y1SPATS2LTUBB2AVAV3
Genes (13): CLC IFIT1 HP ORM1 LY6E ALAS2 ARG1 GBP1 IFI6 XAF1 CD177 IGLL1 COL9A2

Column: 41598_2021_Article_98729.nxml--Cluster_5
Genes (12): IFI44L MAP2K3 RETN TUBB2A RPS4Y1 IL1R2 HLA-A BPI ALAS2 VAV3 IFI44 SPATS2L

Column: 41598_2021_98729_MOESM2_ESM.docx-1-Gene_name
Caption: and the most common bacterial infection was Streptococcus pneumonia (n = 12) (Supplemental Table **S1**)  Supplementary Information 2
Genes (16): OTOF CMPK2 IFI44L IFIT2 DHX58 PARP12 IFI27 OAS1 OAS2 DDX60 HERC6 JUP RTP4 SPATS2L IFIT3 XAF1

Column: 41598_2021_98729_MOESM2_ESM.docx-1-Gene_name_1
Caption: and the most common bacterial infection was Streptococcus pneumonia (n = 12) (Supplemental Table **S1**)  Supplementary Information 2
Genes (16): OASL HERC5 OAS2 ISG15 OAS1 RSAD2 IFIT1 OAS3 IFIT3 IFI44 EPSTI1 IFI44L LY6E XAF1 IFI6 MX1

Column: 41598_2021_98729_MOESM2_ESM.docx-2-Gene
Caption: and the most common bacterial infection was Streptococcus pneumonia (n = 12) (Supplemental Table **S1**)  Supplementary Information 2
Genes (8): POC1B MAP2K3 XPO7 ADORA1 RNF14 UBE2F TMCC2 HMBS

Column: 41598_2021_98729_MOESM2_ESM.docx-3-Gene
Caption: and the most common bacterial infection was Streptococcus pneumonia (n = 12) (Supplemental Table **S1**)  Supplementary Information 2
Genes (10): TIMM10 IFI27 OAS2 RNF44 IFI44L SP140 CCNY IFI44 KLF13 ISG15

Column: 41598_2021_98729_MOESM2_ESM.docx-9-Gene
Caption: and the most common bacterial infection was Streptococcus pneumonia (n = 12) (Supplemental Table **S1**)  Supplementary Information 2
Genes (8): TUT4 ADORA1 UBE2F MAP2K3 RNF14 HMBS TMCC2 XPO7
